Paper: PMC7496935
Source: Rummagene, which extracts columns of genes from supplementary tables. Genes are given as human symbols even where the study used another organism, and not in the table's order.

Column: APA-109-1758-s004.docx-0-S1
Caption: provided online as supplementary material and prefixed by an S in the text (Table **S11**)  Click here for additional data file
Genes (17): RPS28, RPS15, RPS25, RPS24, RPS5, RPS21, RPS19, RPS13, RPS20, RPS27, RPS16, RPS29, FAU, RPS26, RPS17, RPS23, RPS18
